Paper: PMC4791758 (part 1 of 2)
Gene lists read by software from the paper's tables and supplementary files (Rummagene). Names were converted to human gene symbols, whatever the organism studied; row order is not kept.

Column: 13046_2016_317_MOESM2_ESM.xlsx-GSE15471_up-Symbol
Genes (1457): A2M, ABCA1, ABCG1, ABHD17C, ABI3BP, ABR, ABRACL, ACSL4, ACSL5, ACTA2, ACTB, ACTN1, ACVR1, ADAM10, ADAM12, ADAM17, ADAM22, ADAM28, ADAM9, ADAMTS12, ADAMTS2, ADAMTS6, ADCY3, ADCY7, ADGRA2, ADGRF1, ADGRG6, ADGRL4, AEBP1, AGFG1, AGR2, AGR3, AGT, AHNAK, AHNAK2, AHR, AIF1, AK4, AKAP12, AKT3, ALDH1A3, ALOX5, ALOX5AP, AMIGO2, AMMECR1, AMPD3, ANGPTL2, ANKRD10, ANKRD22, ANKRD29, ANKRD44, ANKRD50, ANKRD6, ANLN, ANO1, ANOS1, ANTXR1, ANTXR2, ANXA1, ANXA10, ANXA2, ANXA3, AP1S2, AP1S3, APBB1IP, APBB2, APCDD1, APCS, APLP2, APOBEC3G, APOC1, APOD, APOE, APOL1, AREG, ARHGAP15, ARHGAP26, ARHGAP30, ARHGAP42, ARHGDIB, ARID5B, ARL10, ARL4C, ARPC1B, ARPC5, ASAP1, ASAP2, ASPH, ASPHD2, ASPM, ASPN, ATP10D, ATP11A, ATP13A3, ATP1B3, ATP2A2, ATP2B4, ATP2C1, ATP8B2, ATP8B4, ATXN1, AUTS2, AXL, B3GALNT1, B3GNT5, B4GALT5, BAG2, BAIAP2L1, BASP1, BAZ1A, BCL10, BCL11B, BCL2A1, BCL6, BGN, BHLHE40, BHLHE41, BICC1, BICD1, BICD2, BIK, BIRC3, BMAL2, BMP2K, BMPR2, BNC2, BNIP2, BOC, BPGM, BST2, BTBD19, BTN3A3, C11orf96, C16orf54, C19orf33, C1GALT1, C1QA, C1QB, C1QC, C1QTNF3, C1R, C1RL, C1S, C1orf116, C1orf162, C1orf54, C3, C3AR1, C3orf70, C4BPA, C5AR1, C5orf46, CACNA1D, CACNA2D1, CALCRL, CALD1, CALHM6, CALU, CAMK2N1, CAMSAP2, CAP1, CAPG, CAPN8, CARD16, CARD6, CASP1, CASP8, CAVIN1, CBFB, CBL, CBLB, CCDC102B, CCDC80, CCDC88A, CCL18, CCL19, CCL2, CCL20, CCN1, CCN2, CCN4, CCNA2, CCNB1, CCR1, CD109, CD14, CD163, CD200, CD300A, CD300LF, CD37, CD47, CD52, CD53, CD55, CD58, CD69, CD74, CD86, CD9, CD93, CDC42EP5, CDCA7, CDH11, CDH3, CDH6, CDK1, CDKN2B, CEACAM1, CEACAM5, CEACAM6, CEACAM7, CEBPB, CELF2, CEMIP, CENPF, CENPK, CENPU, CENPW, CEP170, CEP55, CERS6, CFB, CFH, CFI, CFL1, CH25H, CHI3L1, CHIC2, CHML, CHST11, CHSY1, CILP, CKAP2, CKLF, CKS2, CLDN1, CLDN11, CLDN18, CLDN2, CLDN23, CLDN4, CLEC11A, CLEC2B, CLEC4A, CLEC5A, CLEC7A, CLIC1, CLIC4, CLIC6, CLIP4, CMTM3, CMTM6, CNIH4, CNRIP1, COA1, COL10A1, COL11A1, COL12A1, COL14A1, COL15A1, COL16A1, COL1A1, COL1A2, COL3A1, COL4A1, COL4A2, COL4A5, COL5A1, COL5A2, COL6A1, COL6A2, COL6A3, COL8A1, COL8A2, COLEC12, COMP, COPS8, CORIN, CORO1A, CORO1C, CORO2A, COTL1, COXFA4L3, CP, CPM, CPNE2, CPNE8, CPVL, CRACD, CRIP1, CRIP2, CRISP3, CRISPLD1, CRISPLD2, CRLF3, CRP, CRTAP, CSF1R, CSF2RB, CSGALNACT1, CSGALNACT2, CST1, CST2, CST4, CSTA, CSTB, CTHRC1, CTNNB1, CTSA, CTSB, CTSC, CTSE, CTSK, CTSS, CTTNBP2NL, CX3CR1, CXCL10, CXCL13, CXCL14, CXCL16, CXCL3, CXCL5, CXCL6, CXCL8, CXCL9, CXCR4, CYB5R2, CYBB, CYBRD1, CYGB, CYP1B1, CYP3A5, DAB2, DACT1, DBN1, DCBLD1, DCBLD2, DCLK1, DCN, DCP2, DDR2, DDX39A, DDX60, DDX60L, DHRS9, DIO2, DIPK2A, DKK1, DKK2, DKK3, DLG1, DLGAP5, DMBT1, DNMT1, DOCK10, DOCK11, DOCK2, DOCK4, DOCK5, DOCK8, DOK5, DPY19L1, DPYSL2, DPYSL3, DRAM1, DSE, DST, DTL, DUOX2, DUSP5, DUSP6, DYNLT3, DYRK2, E2F3, ECM1, ECM2, ECT2, EDIL3, EDNRA, EEIG2, EFEMP1, EFEMP2, EFNA1, EFNA5, EFNB2, EFS, EGFL6, EGLN3, EGR2, EGR3, EHBP1, EHF, EIF4G3, EIF5A2, ELF3, ELF4, ELK3, ELOVL5, ELOVL6, EMB, EMILIN1, EMILIN2, EMP1, EMP3, ENC1, ENDOD1, ENG, ENO1, ENO2, ENPP2, ENTPD1, EOGT, EPB41L2, EPB41L3, EPDR1, EPHA3, EPHA4, EPPK1, EPS8, EPSTI1, EPYC, ERAP2, EREG, ERG, ERI1, ERO1A, ESM1, ETS1, ETS2, ETV1, EVA1C, EVI2A, EVI2B, F13A1, F2R, F2RL2, F3, F5, FAM171B, FAM20C, FAP, FAR2, FAS, FAT1, FBLN1, FBN1, FBXO32, FCER1A, FCER1G, FCGR2A, FCGR2B, FCGR2C, FCGR3B, FCHO2, FDCSP, FERMT1, FERMT2, FEZ1, FEZ2, FGD5, FGD6, FGG, FGL2, FHL2, FIBIN, FKBP10, FKBP7, FLI1, FLNA, FLRT3, FMNL2, FMO1, FMO3, FN1, FNDC1, FOSL2, FOXC1, FOXF1, FOXF2, FOXL1, FOXQ1, FPR1, FPR3, FRMD6, FRZB, FSCN1, FSTL1, FUS, FXYD3, FXYD5, FYB1, FYN, FZD1, FZD2, FZD7, GABRP, GALNS, GALNT10, GALNT4, GALNT5, GAS1, GAS2L3, GAS7, GASK1B, GATA3, GBP1, GBP2, GBP3, GCNT3, GDA, GEM, GFPT2, GGT5, GIMAP2, GINS1, GJA1, GJB2, GJB6, GJC1, GLDN, GLI2, GLI3, GLIPR1, GLIPR2, GLIS2, GLRX, GLT8D2, GNA13, GNA15, GNAI1, GNB4, GNPTAB, GNS, GOLM1, GPC6, GPNMB, GPR137B, GPR183, GPR34, GPR65, GPR87, GPRC5A, GPX1, GPX2, GPX8, GREM1, GRHL1, GRK5, GSDME, GXYLT2, GZMA, H2BC5, HACD4, HAVCR2, HBEGF, HCLS1, HDGFL3, HENMT1, HEPH, HGF, HIF1A, HILPDA, HIP1, HK1, HK2, HLA-A, HLA-B, HLA-DMA, HLA-DMB, HLA-DOA, HLA-DPA1, HLA-DPB1, HLA-DQA1, HLA-DQB1, HLA-DRA, HLA-DRB1, HLA-F, HLA-G, HMCN1, HMG20B, HMGA2, HNMT, HOMER1, HOPX, HOXA3, HOXA5, HOXB2, HOXB3, HOXB6, HOXB7, HOXC6, HPS3, HPSE, HRH1, HS3ST1, HSD11B1, HSD17B6, HSPA6, HSPG2, HTR2B, HTRA1, IBSP, ICAM1, ID1, ID3, IDS, IER3, IER5, IER5L, IFI16, IFI27, IFI30, IFI35, IFI44, IFI44L, IFI6, IFIT1, IFIT2, IFIT3, IFITM1, IFITM2, IFITM3, IFNAR2, IFNGR1, IGDCC4, IGF2BP3, IGFBP3, IGFBP4, IGFBP5, IGFBP7, IGL, IGSF6, IKBIP, IKZF1, IL10RA, IL13RA1, IL18, IL1R1, IL1R2, IL1RAP, IL1RN, IL7R, INAVA, INHBA, INPP4B, INPP5F, INTU, IRAG1, IRAK2, IRAK3, IRF9, IRS1, ISG15, ISG20, ISLR, ISM1, ITGA1, ITGA2, ITGA3, ITGA4, ITGA5, ITGA9, ITGAM, ITGAV, ITGB1, ITGB1BP1, ITGB2, ITGB4, ITGB5, ITGB6, ITGB8, ITGBL1, ITPR3, ITPRIPL2, ITSN1, JAK2, JAK3, JAM3, JCHAIN, JPT1, JUNB, JUP, KATNAL1, KATNBL1, KCNE4, KCNK1, KCNN4, KCNT2, KCTD12, KCTD20, KDM2A, KDM5B, KIAA0930, KIAA1217, KIF14, KIF1B, KIRREL1, KITLG, KLF12, KLF2, KLF5, KLF7, KLHL29, KLHL6, KLK10, KPNA2, KRT17, KRT19, KRT23, KRT6A, KRT6B, KRT7, KRT8, KYNU, LACC1, LACTB, LAIR1, LAMA2, LAMA3, LAMA4, LAMB1, LAMB3, LAMC1, LAMC2, LAMP5, LAP3, LAPTM5, LATS2, LAYN, LBH, LCK, LCN2, LCP2, LDHA, LDLR, LDLRAD4, LEF1, LEMD1, LEPR, LGALS1, LGALS3, LGALS3BP, LGALS4, LGMN, LHFPL6, LIF, LILRB1, LIMS1, LIPG, LMCD1, LMO4, LNPK, LOX, LOXL1, LOXL2, LPAR5, LPAR6, LPCAT1, LPCAT2, LPP, LRCH1, LRCH2, LRP12, LRRC15, LRRC32, LRRC8C, LRRFIP1, LRRN1, LSAMP, LTBP1, LTBP2, LTBP3, LUM, LXN, LY6E, LY75, LY96, LYZ, LZTS1, MACROD2, MACROH2A1, MAD2L1, MAF, MAFB, MAFF, MAL2, MALL, MAML2, MAN1C1, MAP1B, MAP3K8, MAP4K4, MAP4K5, MARCKSL1, MARVELD1, MAST2, MAST4, MATN3, MBOAT1, MBOAT2, MCC, MCM6, MCTP1, MCUB, MDFIC, MDK, MEF2A, MEF2C, MEGF6, MELK, MELTF, MEOX1, MEOX2, MET, MFAP2, MFAP5, MFGE8, MFHAS1, MGLL, MGP, MICAL2, MICB, MITF, MLLT11, MLLT3, MLPH, MMD, MMP1, MMP10, MMP11, MMP12, MMP14, MMP16, MMP2, MMP28, MMP7, MMP9, MN1, MNDA, MOXD1, MPDZ, MPEG1, MPZL1, MPZL2, MR1, MRC2, MREG, MRGPRF, MS4A1, MS4A4A, MS4A6A, MS4A7, MSLN, MSMO1, MSN, MSR1, MSRB2, MSRB3, MTMR11, MUC20, MUC4, MUC5B, MUCL3, MVP, MX1, MX2, MXD1, MXRA5, MXRA8, MYADM, MYH10, MYL9, MYLK, MYO1D, MYO1E, MYO9A, MYOF, N4BP1, NABP1, NALCN, NAMPT, NAP1L1, NAP1L3, NAV1, NAV3, NBL1, NCEH1, NCF2, NCK1, NCOA7, NDC80, NDNF, NEDD9, NEK2, NEK6, NET1, NEURL1B, NFE2L3, NFKBIZ, NHS, NID1, NID2, NINJ2, NMI, NMU, NNMT, NOTCH3, NOX4, NPC1, NPL, NPR3, NQO1, NR2F1, NR2F2, NREP, NRK, NRP1, NRP2, NT5DC2, NT5E, NTM, NUAK1, NUSAP1, OAS1, OAS2, OAS3, OGFRL1, OLFM4, OLFML1, OLFML2B, OLFML3, OLR1, OMD, ONECUT2, OPN3, OSBPL10, OSBPL3, OSBPL8, OSMR, OSR2, P3H1, PALLD, PANX1, PAPLN, PAPPA, PAQR8, PARP9, PCDH18, PCDH7, PCDHB10, PCDHB14, PCOLCE, PCSK5, PDE10A, PDE1A, PDE4B, PDGFC, PDGFRA, PDGFRB, PDGFRL, PDLIM3, PDLIM4, PDLIM5, PDLIM7, PDP1, PDPN, PDZD2, PDZK1IP1, PEA15, PELI1, PELO, PERP, PFKFB3, PFKP, PFN1, PGK1, PGM2, PGM2L1, PHACTR2, PHF14, PHF20, PHLDA1, PHLDA2, PHTF2, PI15, PI3, PIEZO1, PIEZO2, PKD2, PKDCC, PKIA, PKM, PLA2G7, PLAAT4, PLAC8, PLAT, PLAU, PLAUR, PLCB4, PLD1, PLEC, PLEK2, PLEKHA2, PLEKHG1, PLEKHH2, PLK2, PLN, PLOD2, PLPP4, PLPPR4, PLS1, PLS3, PLSCR1, PLXDC1, PLXDC2, PLXNA1, PLXNC1, PMAIP1, PMEPA1, PMP22, PNMA1, PNMA2, POGLUT2, PON2, POSTN, POU2AF1, PPL, PPP1R18, PPP1R3B, PPP3CA, PPY, PRAG1, PRC1, PRDM1, PRDX1, PRELP, PRICKLE1, PRICKLE2, PRKCI, PRKG1, PROM1, PROS1, PRR11, PRR16, PRR5L, PRRG1, PRRX1, PRSS23, PRTFDC1, PSMB8, PSMB9, PTBP3, PTGFRN, PTGIS, PTGS1, PTGS2, PTK2, PTPN12, PTPN13, PTPN14, PTPRC, PTPRE, PTPRG, PTPRM, PTTG1, PXDN, PYCARD, QKI, QPCT, RAB23, RAB31, RAB34, RAB8B, RAC2, RACGAP1, RAI14, RALA, RAP2A, RAP2B, RAPH1, RARRES1, RASAL2, RASGRF2, RASGRP1, RASSF2, RASSF8, RBFOX2, RBMS1, RBMS2, RBMS3, RCN1, RCN3, RCSD1, RECK, RECQL, REG4, RELL1, RESF1, RFTN1, RGS1, RGS10, RGS4, RHBDL2, RHOBTB1, RHOH, RHOJ, RHPN2, RIN2, RIT1, RNASE6, RNASEL, RND3, RNF145, RNF213, ROBO1, RRAS, RRM2, RSAD2, RTP4, RUNX1, RUNX1T1, RUNX2, RUNX3, S100A10, S100A11, S100A13, S100A14, S100A16, S100A2, S100A4, S100A6, S100P, SACK1D, SAMD9, SAMD9L, SAMSN1, SAP30, SAT1, SCD, SCEL, SCGB2A1, SCIN, SCNN1A, SCRG1, SDC1, SDC4, SDR16C5, SEC23A, SELL, SELPLG, SEMA3C, SERPINA1, SERPINA3, SERPINB2, SERPINB3, SERPINB5, SERPINB9, SERPINE1, SERPINE2, SERPINF1, SERPING1, SERPINH1, SESTD1, SFMBT2, SFN, SFRP2, SFRP4, SFTA2, SFXN3, SGCB, SGIP1, SGMS2, SGPP2, SH3KBP1, SH3PXD2A, SH3PXD2B, SH3RF3, SHISA2, SHROOM3, SIPA1L2, SIRPA, SKAP2, SKI, SLA, SLAMF8, SLC11A1, SLC12A2, SLC16A1, SLC16A14, SLC16A3, SLC16A4, SLC16A6, SLC1A1, SLC1A3, SLC20A1, SLC22A3, SLC24A3, SLC2A1, SLC2A3, SLC38A6, SLC39A10, SLC43A3, SLC44A1, SLC44A4, SLC6A14, SLC6A6, SLC7A7, SLC8A1, SLC9B2, SLCO3A1, SLFN11, SLFN5, SLIT2, SLPI, SMAD7, SMAD9, SMC4, SMOC2, SMS, SMURF1, SMYD3, SNAI2, SNX10, SNX9, SOCS3, SOD2, SOX11, SOX4, SOX9, SPAG1, SPARC, SPATS2L, SPIRE1, SPOCK1, SPON1, SPON2, SPP1, SPRED1, SPRY4, SPTAN1, SPTLC2, SQLE, SRGAP2C, SRGN, SRPX2, SSH1, SSPN, ST3GAL1, ST6GAL1, ST6GAL2, ST6GALNAC1, ST6GALNAC5, ST8SIA4, STAMBPL1, STAT1, STEAP1, STEAP2, STING1, STK38, STMN2, STON1, STS, STX6, STX7, STYK1, SUCNR1, SUGCT, SULF1, SULF2, SULT1C2, SUSD2, SVIL, SWAP70, SYNPO2, SYT11, SYT13, SYTL2, SYTL4, TACSTD2, TAF9B, TAFA5, TAGAP, TAGLN, TAGLN2, TANC2, TAP1, TAP2, TAX1BP3, TBCB, TBL1XR1, TCEAL7, TCF4, TCN1, TDO2, TEAD1, TEP1, TFAP2A, TFEC, TFF1, TFPI, TGFB1, TGFB1I1, TGFB2, TGFBI, TGFBR1, TGIF1, TGM2, THBS1, THBS2, THBS4, THEMIS2, THSD7A, THY1, TIAM1, TIGAR, TIMP1, TIMP2, TIMP3, TLR1, TLR2, TLR4, TLR7, TLR8, TM4SF1, TM6SF1, TMC5, TMEFF1, TMEM119, TMEM158, TMEM165, TMEM176B, TMEM200A, TMEM200B, TMEM204, TMEM255A, TMEM43, TMEM45A, TMEM45B, TMEM47, TMEM87A, TMOD3, TMPRSS3, TMPRSS4, TMSB10, TMTC3, TNC, TNFAIP2, TNFAIP3, TNFAIP6, TNFRSF10A, TNFRSF11B, TNFRSF19, TNFRSF21, TNFSF10, TNFSF11, TNFSF13B, TNFSF4, TNIK, TOP2A, TOP6BL, TOX3, TPBG, TPM1, TPM2, TPM4, TPRG1, TPSAB1, TPSB2, TPST1, TRAF3IP3, TRAM2, TREM1, TREM2, TRIB2, TRIM14, TRIM22, TRIM29, TRIM31, TRIM59, TRIO, TRNP1, TRPC1, TRPS1, TSHZ2, TSHZ3, TSPAN1, TSPAN2, TSPAN8, TSPO, TUBA1A, TUBA1B, TUBA1C, TUBA4A, TUBB, TUBB6, TWIST1, TWSG1, TYROBP, UACA, UBA6, UBE2D1, UBE2E2, UBE2L6, UBE2S, UCHL1, UGCG, UHMK1, ULBP2, UNC5B, UTP25, VASH1, VCAM1, VCAN, VCL, VDR, VEGFC, VGLL3, VGLL4, VIM, VMP1, VNN1, VSIG1, VSIG4, WDR72, WFDC2, WIPF1, WNT2, WNT5A, WWTR1, XAF1, XDH, XRCC4, XYLT1, YAP1, YWHAB, YWHAH, YWHAZ, ZC2HC1A, ZC3HAV1L, ZCCHC24, ZEB1, ZEB2, ZFHX4, ZFPM2, ZG16B, ZNF117, ZNF217, ZNF267, ZNF281, ZNF365, ZNF521, ZNF532, ZNF703, ZNF83, ZWINT, ZYX

Column: 13046_2016_317_MOESM2_ESM.xlsx-GSE15471_down-Symbol
Genes (206): A1CF, ABAT, ABCC2, ABCC6, ACADL, ACAT1, AKR7A3, ALB, ALDH6A1, ALKAL2, ANPEP, AOX1, APOA1, APOB, APOC3, AQP11, AQP8, ARSL, ASNS, ATP4A, AZGP1, BACE1, BANF2, BCAT1, BNIP3, BRSK2, BSPRY, BTD, BTG2, C5, CA4, CBARP, CBFA2T3, CBS, CCDC110, CCDC69, CCKBR, CCL25, CELA2A, CELA2B, CHRM3, COCH, CRAT, CTH, CTNND2, CTRL, CUZD1, CYB5A, DDC, DEFA5, DEFA6, DMD, DNASE1, DPEP1, DPP10, ECHDC3, ECI2, EGF, ELAPOR1, ENPP1, EPB41L4B, EPHX1, EPHX2, EPOR, ERO1B, ERP27, F11, F8, FAM3B, FGL1, FKBP11, GAMT, GAS2, GATA4, GATM, GCAT, GIPC2, GLS2, GMNN, GNMT, GP2, GPHA2, GPT2, GSTA1, GSTA3, GUCA1C, HBB, HMGCS2, HOMER2, HPN, IAPP, IGFBP2, IL22RA1, IMPA2, KCNJ16, KCNK3, KIRREL2, KLB, KLK1, LCT, LGALS2, LIFR, LMO3, LPAR3, MAT1A, MCOLN3, MEP1A, MEP1B, MPP7, MSRB1, MT1F, MT1G, MT1M, MTTP, MTUS2, MYCL, MYRIP, NGB, NIBAN1, NR5A2, NRG4, NRTN, NUCB2, OTC, P2RX1, P4HB, PAIP2B, PBLD, PDCD4, PDIA2, PDK4, PDZK1, PEBP4, PEX5L, PEX7, PIWIL2, PLAAT5, PLCB1, PLCE1, PM20D1, PNLIPRP1, PNLIPRP2, PPID, PRDX4, PRLR, PRSS3, PSAT1, PTGER4, PXMP2, RAB26, RAB3D, RBM20, RBP2, RBPJL, REEP1, RGN, RNASE1, RNF186, S100G, SEC11C, SEL1L, SEMA6D, SERPINI1, SERPINI2, SFTPC, SGK2, SIDT2, SLC13A2, SLC16A10, SLC17A4, SLC1A2, SLC25A15, SLC25A34, SLC25A45, SLC27A2, SLC30A2, SLC35G1, SLC38A5, SLC39A14, SLC39A5, SLC39A8, SLC41A1, SLC43A1, SLC4A4, SLC6A19, SMPDL3B, SOX15, SPACA3, SPAG4, SPX, STC2, SYBU, SYCN, TCEA3, TENT5C, TEX11, TMED6, TMEM52, TMEM97, TMPRSS15, TPST2, TRHDE, TRIM50, UGT2A3, VEPH1, ZG16

Column: 13046_2016_317_MOESM2_ESM.xlsx-GSE16515_up-Symbol
Genes (1358): ABCC3, ABCG1, ABHD17C, ABHD2, ABHD3, ABLIM3, ABR, ABRACL, ACOT7, ACP5, ACP6, ACSL5, ACTA2, ACTB, ACTN1, ACVR1, ADAM10, ADAM12, ADAM28, ADAM8, ADAM9, ADAMTS12, ADAMTS2, ADAP1, ADCY7, ADGRF1, ADGRG6, ADM, ADORA2B, ADRM1, ADSS2, ADTRP, AEBP1, AGMAT, AGR2, AGR3, AGRN, AHNAK2, AHR, AK4, AKR1B10, AKR1C3, ALAS1, ALDH3B1, ALDOA, ALDOC, ALOX5, ALOX5AP, ALS2CL, ALYREF, AMIGO2, AMMECR1, AMN, ANGPT2, ANKLE2, ANKRD22, ANKRD36B, ANKRD36C, ANLN, ANO1, ANOS1, ANP32E, ANTXR1, ANTXR2, ANXA1, ANXA10, ANXA2, ANXA3, AOC1, AP1M1, AP1M2, AP1S3, AP2B1, AP3M2, APLP2, APOC1, APOE, APOL1, AQP5, AQP9, AREG, ARFIP1, ARHGAP26, ARHGAP27, ARHGAP42, ARHGDIB, ARL14, ARL4A, ARL4C, ARPC1B, ARPC5, ARRDC2, ASAP2, ASL, ASPH, ASPHD1, ASPHD2, ASPM, ASS1, ATAD2, ATL3, ATP10B, ATP11B, ATP1B3, ATP2C1, ATP2C2, ATP8B1, AURKA, B3GNT3, B3GNT5, B4GALT4, B4GALT5, BACE2, BAG1, BAIAP2L1, BAMBI, BASP1, BCAS1, BCL10, BCL11B, BCL2A1, BCL2L1, BCL2L14, BCL2L15, BCR, BEAN1, BGN, BHLHE40, BICD1, BICDL1, BID, BIK, BIRC3, BIRC5, BLACAT1, BMAL2, BMP2, BMP4, BORA, BPGM, BPIFB1, BPNT1, BST2, BTBD10, BUB1, BUB1B, C19orf33, C1GALT1, C1QTNF3, C1orf116, C4BPB, C5orf46, C6orf132, C9orf152, CA13, CA9, CABLES1, CACNB3, CALD1, CALML4, CALU, CAMK2N1, CANT1, CAP1, CAPG, CAPN12, CAPN5, CAPN8, CAPN9, CARD11, CASP1, CAST, CBLC, CCDC68, CCL13, CCL18, CCL20, CCN4, CCN6, CCNA2, CCNB1, CCNB2, CD109, CD300A, CD300LF, CD47, CD52, CD55, CD58, CD82, CD86, CD9, CDA, CDC20, CDC25B, CDC42, CDC42EP5, CDCA3, CDCA7, CDCP1, CDH1, CDH11, CDH17, CDH3, CDHR2, CDK1, CDK7, CDKN2A, CDKN2B, CDKN3, CDS1, CEACAM1, CEACAM5, CEACAM6, CEACAM7, CEBPG, CELSR1, CEMIP, CENPA, CENPF, CENPK, CENPN, CENPU, CENPV, CENPW, CEP170, CEP55, CERS6, CFB, CFL1, CGN, CHEK1, CHML, CHST11, CIMAP1B, CKAP2, CKLF, CKS1B, CKS2, CLDN1, CLDN12, CLDN18, CLDN2, CLDN23, CLDN4, CLDN7, CLEC2B, CLEC7A, CLIC1, CLIC3, CLIP2, CLRN3, CLTB, CMPK2, CMTM3, CMTM6, CNIH4, CNNM4, COA1, COL10A1, COL11A1, COL12A1, COL16A1, COL17A1, COL1A1, COL1A2, COL3A1, COL4A1, COL5A1, COL5A2, COL7A1, COL8A1, COL8A2, COLGALT1, COMP, COQ4, CORIN, CORO1C, CORO2A, COTL1, COXFA4L3, CP, CPNE8, CRABP2, CRACD, CRIP1, CRYBG2, CST1, CST2, CST4, CST6, CSTA, CSTB, CTHRC1, CTNNA1, CTSA, CTSB, CTSC, CTSD, CTSE, CTSK, CTSS, CTSV, CTTN, CTTNBP2NL, CXADR, CXCL10, CXCL14, CXCL16, CXCL3, CXCL5, CXCL8, CXCR4, CYB5B, CYB5R2, CYBA, CYP2C18, CYP2C9, CYP2J2, CYP2S1, CYP3A5, CYP4F3, CYSTM1, CYTH2, DACT1, DAPP1, DCBLD1, DCBLD2, DDA1, DDAH2, DDX60, DDX60L, DEPDC1B, DHCR24, DHCR7, DHFR, DHRS9, DIO2, DKK1, DKK3, DLG1, DLGAP5, DMBT1, DNAJA4, DNAJB1, DNM2, DNTTIP1, DOCK5, DOCK6, DOK4, DPCD, DPP3, DPY19L1, DPYSL3, DSG2, DSG3, DTL, DUOX2, DUOXA2, DUSP10, DUSP5, DUSP6, DYNLRB1, E2F8, EBP, ECM1, ECT2, EDAR, EDIL3, EDNRA, EFNA1, EFNA2, EFNA4, EFNA5, EFNB2, EGLN3, EHBP1L1, EHD1, EHF, EIF4E2, EIF5A2, ELF3, ELF4, ELOVL1, ELOVL6, EMB, ENDOD1, ENO1, ENO2, ENTPD1, EPB41L1, EPHA2, EPHA4, EPHB4, EPHX4, EPPK1, EPS8, EPS8L1, EPS8L2, EPS8L3, EPSTI1, EPYC, ERBB2, ERBB3, EREG, ERI1, ERO1A, ESRP1, ETHE1, ETNK1, ETS2, ETV1, EXPH5, EZH2, EZR, F11R, F5, FA2H, FAM3D, FANCD2, FANCI, FAP, FAR2, FAT1, FBN1, FBXO32, FCER1G, FCGR3B, FDFT1, FEN1, FERMT1, FGD5, FGD6, FGFBP1, FHL2, FLNA, FLNB, FN1, FNDC1, FOSL1, FOSL2, FOXC1, FOXD1, FOXF2, FOXL1, FOXM1, FOXQ1, FRMD5, FSCN1, FUT2, FUT3, FUT6, FXYD3, FXYD5, FZD2, GABRP, GALE, GALNT10, GALNT12, GALNT3, GALNT4, GALNT5, GALNT6, GAPDH, GAS2L3, GATA3, GBP1, GBP2, GBP3, GCHFR, GCNT2, GCNT3, GDA, GDPD3, GFUS, GINS1, GJB2, GJB3, GMDS, GNA15, GOLM1, GPC6, GPD2, GPNMB, GPR137B, GPR35, GPR39, GPR87, GPRC5A, GPSM2, GPX2, GPX8, GREM1, GRHL1, GRN, GRP, GRTP1, GSDMB, GSK3B, GSKIP, GSTP1, GTF2IRD1, H2AC6, H2BC12L, H2BC21, H2BC5, H2BC9, HAS3, HAVCR2, HBEGF, HCAR3, HDAC9, HDGF, HELLS, HELZ2, HEPH, HHIP, HILPDA, HIP1, HK1, HK2, HKDC1, HLA-A, HLA-B, HLA-C, HLA-DPA1, HLA-F, HLA-G, HMG20B, HMGA1, HMGA2, HMGCS1, HMMR, HOPX, HOXA10, HOXA3, HOXB2, HOXB3, HOXB6, HOXB7, HOXC6, HPGD, HPS3, HPSE, HRH1, HS3ST1, HS3ST3A1, HSD17B2, HSD17B6, HSPA1A, HSPA6, HSPH1, ICAM1, ID1, ID3, IER3, IER5, IER5L, IFI16, IFI27, IFI30, IFI35, IFI44, IFI44L, IFI6, IFIT1, IFIT2, IFIT3, IFITM1, IFNGR2, IGF2BP2, IGF2BP3, IGFBP1, IGFBP3, IGFBP5, IGFL2, IGSF6, IGSF9, IL18, IL1A, IL1R2, IL1RAP, IL1RN, IL20RB, IL2RG, IL4R, IL7, INAVA, INHBA, INPP4B, IQGAP1, IQGAP3, IRAK2, IRF1, IRF6, IRF7, IRF9, ISG15, ISG20, ISLR, ISM1, ITGA11, ITGA2, ITGA3, ITGAM, ITGB1, ITGB2, ITGB4, ITGB5, ITGB6, ITGBL1, ITPR3, JPT1, JUP, KBTBD2, KCNE3, KCNK1, KCNN4, KCTD1, KCTD5, KDM5B, KIAA0930, KIAA1217, KIF11, KIF13B, KIF14, KIF18B, KIF20A, KIF23, KIF26B, KIF2C, KIF4A, KITLG, KLF2, KLF4, KLF5, KLF7, KLHL29, KLHL7, KLK10, KLK6, KLK7, KLK8, KNL1, KPNA2, KRT16, KRT17, KRT18, KRT19, KRT23, KRT6A, KRT6B, KRT7, KRT8, KYNU, LACTB, LAD1, LAMA3, LAMA4, LAMB3, LAMC2, LAMP5, LAPTM5, LBH, LCK, LCN2, LDAF1, LDHA, LDLR, LEF1, LEMD1, LGALS1, LGALS3, LGALS3BP, LGALS4, LGALS9, LGR5, LIF, LIPH, LLGL2, LMNA, LMNB1, LMO4, LMO7, LOX, LOXL1, LOXL2, LPAR5, LPCAT2, LPCAT4, LPP, LRP5, LRRC15, LRRC31, LRRC66, LRRC8A, LRRFIP1, LRRN1, LSM4, LSR, LY6D, LY6E, LY75, LYN, LYZ, MACC1, MACROD2, MACROH2A1, MAD1L1, MAD2L1, MAFF, MAL2, MALL, MAP3K8, MAP4K4, MAP7D1, MARCKSL1, MARCO, MATN3, MATR3, MBOAT1, MBOAT2, MCEMP1, MCM2, MCU, MCUB, MDK, MECOM, MEGF6, MELK, MELTF, MET, MEX3D, MFAP2, MFAP5, MFGE8, MFSD6, MGAT4B, MGLL, MIA, MICAL2, MICALL2, MICB, MICU1, MISP, MKI67, MLLT3, MLPH, MMP1, MMP11, MMP12, MMP14, MMP28, MMP7, MMP9, MOCOS, MPZL1, MPZL2, MR1, MREG, MROH6, MSLN, MSMO1, MST1R, MSX2, MTFR2, MTMR11, MUC1, MUC13, MUC16, MUC17, MUC20, MUC3B, MUC4, MUC5AC, MUC5B, MUCL3, MVB12A, MVP, MX1, MX2, MXD1, MXRA5, MXRA8, MYD88, MYEOV, MYH14, MYL9, MYLK, MYO1E, MYOF, MYRF, N4BP1, NAB1, NADSYN1, NAPRT, NAV1, NBL1, NCALD, NCAPG, NCEH1, NCF2, NCK1, NDC80, NDE1, NDNF, NECTIN2, NECTIN4, NEK2, NEK6, NET1, NFE2L3, NFYA, NHS, NME7, NMI, NMU, NNMT, NOX4, NPC1, NPC1L1, NPR3, NQO1, NR1I2, NREP, NRG3, NRP2, NT5DC2, NT5E, NTM, NUAK1, NUF2, NUP62, NUSAP1, OAS1, OAS2, OAS3, OASL, OCIAD2, OCLN, ODAM, OLFM4, OLFML2B, OLR1, ONECUT2, OPN3, ORMDL2, OSBPL10, OSBPL3, OSMR, OXTR, P3H2, P4HA1, PADI1, PAGR1, PAK1, PALLD, PANX1, PAQR8, PARD6B, PARP14, PARP3, PARP4, PARP9, PATL1, PBK, PCDH1, PCDH20, PCDH7, PCLAF, PCSK5, PCSK6, PDLIM3, PDLIM7, PDPN, PDZK1IP1, PEA15, PELI1, PERP, PFDN2, PFKFB3, PFKP, PFN1, PGK1, PGM2, PGM2L1, PHACTR3, PHF19, PHLDA1, PHLDA2, PI3, PIAS3, PIEZO1, PIK3C2B, PIK3C2G, PITX1, PKM, PKP3, PLA2G10, PLA2G7, PLA2R1, PLAAT3, PLAAT4, PLAC8, PLAT, PLAU, PLAUR, PLBD1, PLD1, PLEC, PLEK2, PLEKHA2, PLEKHA6, PLIN3, PLLP, PLPP2, PLPP4, PLS1, PMAIP1, PMEPA1, PNKD, PNMA1, PNP, PNPLA3, POF1B, POGLUT2, POLB, PON2, POSTN, POU2F3, PPARG, PPFIBP1, PPL, PPP1R13L, PPP1R14C, PPP1R15A, PPP1R18, PPP1R3B, PPP2R2C, PRAG1, PRC1, PRDM1, PRDX1, PRKCI, PROM1, PROM2, PRR11, PRR15, PRR5L, PRRC2C, PRRG1, PRRG4, PRRX1, PRSS8, PRXL2B, PSCA, PSEN1, PSMB8, PSMB9, PTBP3, PTGES, PTGS2, PTHLH, PTK6, PTMA, PTPN12, PTPN22, PTPRC, PTPRH, PTPRR, PTTG1, PTTG1IP, PXDN, PYCARD, PYGB, RAB11A, RAB25, RAB27B, RAB31, RAB34, RAB5IF, RAC2, RACGAP1, RAD51AP1, RAI14, RALA, RAN, RANBP1, RAP2B, RAPGEFL1, RAPH1, RASAL2, RASGRP1, RASSF7, RBM8A, RCN1, RCN3, REEP3, REG4, RESF1, RFLNA, RGS1, RGS10, RGS16, RHBDF1, RHBDL2, RHOC, RHOF, RHPN2, RIGI, RIPK2, RIT1, RMI2, RNASET2, RND3, RNF128, RNF145, RNF183, RNF19B, RNF213, RNF39, ROBO1, RRAS, RRM2, RSAD2, RTP4, RUNX1, RUNX2, RUSC1, S100A10, S100A11, S100A14, S100A16, S100A2, S100A4, S100A6, S100P, SACK1A, SACK1B, SACK1D, SACK1H, SAE1, SALL4, SAMD12, SAMD9, SAMD9L, SAPCD2, SAT1, SBNO2, SCD, SCEL, SCIN, SCNM1, SCNN1A, SCO2, SCUBE3, SDC1, SDC4, SDCBP2, SDR16C5, SEMA3C, SEMA4B, SERINC2, SERPINA1, SERPINB2, SERPINB3, SERPINB4, SERPINB5, SERPINB9, SERPINH1, SERTAD4, SESTD1, SF3B4, SFN, SFTA2, SGIP1, SGMS2, SGO2, SGPP2, SH2D3A, SH3BGRL3, SH3KBP1, SH3RF1, SH3RF2, SHB, SHCBP1, SHISA2, SHROOM3, SIM2, SINHCAF, SIPA1L2, SIRAL1, SKAP2, SLC11A1, SLC12A2, SLC12A8, SLC13A5, SLC16A1, SLC16A3, SLC16A4, SLC16A5, SLC16A6, SLC17A5, SLC1A1, SLC22A3, SLC24A3, SLC26A9, SLC29A2, SLC2A1, SLC2A3, SLC35F2, SLC37A1, SLC39A10, SLC39A11, SLC39A4, SLC44A1, SLC44A2, SLC44A4, SLC45A3, SLC4A11, SLC52A2, SLC5A3, SLC60A1, SLC67A1, SLC6A14, SLC6A20, SLC6A6, SLC6A8, SLC7A11, SLC7A7, SLC9B2, SLCO1B3, SLCO3A1, SLCO4A1, SLFN13, SLFN5, SLPI, SMAD3, SMAGP, SMARCA4, SMC4, SMIM31, SMS, SMURF1, SMYD3, SNRPD1, SORD, SORL1, SOX11, SOX4, SOX9, SP110, SP140L, SPAG1, SPARC, SPATS2L, SPDEF, SPICE1, SPIN4, SPINK5, SPINT1, SPINT2, SPOCK1, SPON2, SPP1, SPRR1A, SPRR1B, SPRR3, SPTLC2, SQLE, SRD5A1, SRD5A3, SRGAP2C, SRI, SRPX2, ST14, ST6GALNAC1, STAMBPL1, STAT1, STEAP1, STIL, STING1, STK26, STRIP2, STS, STX7, STYK1, SUCNR1, SUGCT, SULF1, SULF2, SULT1C2, SYNC, SYT13, SYTL2, TACC3, TACSTD2, TAF9B, TAFA5, TAGLN, TAGLN2, TAP1, TAP2, TCAIM, TCF7L2, TCN1, TEAD3, TES, TESC, TFAP2A, TFCP2L1, TFF1, TFF2, TFF3, TFPI, TFPT, TFRC, TGFA, TGFB1, TGFB1I1, TGFB2, TGFBI, TGFBR1, TGIF1, TGM2, THBS2, THEMIS2, THY1, TIGAR, TIGD1, TIMM50, TIMP1, TJP3, TK1, TM4SF1, TM4SF4, TMC5, TMC6, TMCC1, TMEFF1, TMEM154, TMEM158, TMEM200A, TMEM44, TMEM45B, TMEM54, TMEM92, TMOD3, TMPRSS3, TMPRSS4, TMSB10, TNFAIP2, TNFAIP3, TNFAIP6, TNFRSF10A, TNFRSF11A, TNFRSF11B, TNFRSF1B, TNFRSF21, TNFSF10, TNFSF11, TNFSF13B, TNFSF15, TNFSF4, TNIK, TNNI2, TNS4, TOP2A, TOP6BL, TOX3, TP53RK, TPBG, TPI1, TPM2, TPM4, TPRG1, TPX2, TRAF4, TRAK1, TREM1, TRIB2, TRIM14, TRIM15, TRIM16, TRIM29, TRIM31, TRIM47, TRIM59, TRIO, TRIP10, TRIP13, TRNP1, TRPM4, TSPAN1, TSPAN15, TSPAN5, TSPAN8, TSPO, TTC22, TTC9, TTK, TTLL12, TTYH3, TUBA1B, TUBA1C, TUBA4A, TUFT1, TWIST1, TXN, TYMP, TYMS, TYROBP, UBA6, UBASH3B, UBE2C, UBE2L6, UBE2S, UBE2T, UGT8, UHMK1, UHRF1, ULBP2, UPP1, USH1C, USP18, VASP, VCAN, VCL, VDAC1, VDR, VEGFA, VGLL1, VILL, VNN1, VSIG1, VSIG2, WDR72, WFDC2, WNT2, WNT5A, XAF1, XDH, XRCC4, YOD1, YWHAZ, ZC3H12A, ZDHHC20, ZDHHC7, ZG16B, ZMYND8, ZNF185, ZNF267, ZNF365, ZNF532, ZNF703, ZNF83, ZWINT, ZYX
